Source: Rummagene, which extracts columns of genes from supplementary tables. Genes are given as human symbols even where the study used another organism, and not in the table's order.

Genes (26): ACTR10, AP5M1, ARID4A, ATG14, ATL1, CDKL1, CGRRF1, CNIH1, DAAM1, EXOC5, FBXO34, FERMT2, FRMD6, GMFB, GPR137C, JKAMP, KIAA0586, KTN1, NAA30, NIN, PELI2, PPM1A, SAV1, TMX1, TRMT5, TXNDC16
Column: 41598_2020_Article_74631.nxml--Gene

Paper: PMC7573601
